Gene lists read by software from the paper's tables and supplementary files (Rummagene). Names were converted to human gene symbols, whatever the organism studied; row order is not kept.

Genes (10): CCL2, CCR2, CD40, CD47, CSF1, CSF1R, CXCR4, HDAC9, TLR4, TLR9
Column: fonc-11-693517.nxml--Target
Caption: ( Figure 3 ). Some drugs targeting TAMs in clinical trials are presented in **Table 1**  Examples of agents that target TAMs in clinical trialsCCL2CCR2CXCR4CSF-1CSF-1RCaspase 8CD47SIRPαCD40TLR4TLR7/8TLR9PI3KγHDAC

Paper: PMC8222665
